Paper: PMC9331967
Gene lists read by software from the paper's tables and supplementary files (Rummagene). Names were converted to human gene symbols, whatever the organism studied; row order is not kept.

Column: cancers-14-03597.nxml--Target_Gene
Caption: for solid tumor cancer treatment. This phase I study was terminated in 2012 [21]. **Table 1**  Anticancer siRNA-based therapeutics in clinical trialsRRM2KRAS(G12D) and G12X mutationsVEGFKSPPLK1MYCGSTPPKN3EphA2KRAS(G12D)
Genes (6): GSTP1, MYC, PKN3, PLK1, RRM2, VEGFA
